Paper: PMC12119775 (part 2 of 2)
Source: Rummagene, which extracts columns of genes from supplementary tables. Genes are given as human symbols even where the study used another organism, and not in the table's order.

Column: 13402_2024_1033_MOESM1_ESM.pdf-36-ENSG00000134962
Genes (64): ACYP2 APC ARMC5 ATOH8 CCDC125 CCNH CDA CHD1 CISD1 CLOCK CRADD CSNK1G3 CTXND1 DIPK2A DIS3 ENDOG ESR1 FASTKD2 FBXL17 FCAMR HIVEP1 HLCS HYCC2 LARP7 LNX2 LRRC20 MARCO MBTPS2 MCEE METTL14 MMACHC MRPL39 MTM1 ODR4 PCDH1 PNPT1 PTS RABL3 RAD50 RAPGEF4 RC3H1 REPS2 RICTOR RPF2 SDHAF3 SFXN2 SHOC2 SLC19A3 SLC2A9 SMC3 SPOPL STRN3 STS SULT1A2 SULT1B1 TBK1 THNSL1 TMEM168 TRMT1L TSC22D2 USP30 VIPR1 XPNPEP3 ZG16

Column: 13402_2024_1033_MOESM1_ESM.pdf-36-KLB
Genes (63): ACYP2 APC ARMC5 ATOH8 CCDC125 CCNH CDA CHD1 CISD1 CLOCK CRADD CSNK1G3 DIPK2A DIS3 ENDOG ESR1 FASTKD2 FBXL17 FCAMR HIVEP1 HLCS HYCC2 LARP7 LNX2 LRRC20 MARCO MBTPS2 MCEE METTL14 MMACHC MRPL39 MTM1 ODR4 PCDH1 PNPT1 PTS RABL3 RAD50 RAPGEF4 RC3H1 REPS2 RICTOR RPF2 SDHAF3 SFXN2 SHOC2 SLC19A3 SLC2A9 SMC3 SPOPL STRN3 STS SULT1A2 SULT1B1 TBK1 THNSL1 TMEM168 TRMT1L TSC22D2 USP30 VIPR1 XPNPEP3 ZG16

Column: 13402_2024_1033_MOESM1_ESM.pdf-37-ENSG00000138587
Genes (64): ANXA10 APBA1 ASPN BCO2 CDC50B CEP120 CEP43 CEP70 CLGN CRNKL1 CUL5 DBH DENND4A DHRS12 DNAJB4 DPT EEA1 FRRS1 GPR180 GREM2 HBA2 INHBB KLHL15 LRRC40 LYRM7 MAP2K4 MBTD1 MINDY1 MMAA NAPEPLD NECTIN3 NGFR NINL NPW NR2C1 OCLN ORC3 PEX3 PIGP POLR1E PPP1R3G PSMG1 PTPN21 PUS10 RO60 SCO1 SLC46A1 SMAD6 SOWAHB STRN TBCEL TBX15 TGDS TGFBR3 TIMM21 TM6SF2 TMTC3 UBE4A UBXN7 UGT2A3 UTP14C WDR43 ZDHHC17 ZFPM1

Column: 13402_2024_1033_MOESM1_ESM.pdf-37-MNS1
Genes (65): ANXA10 APBA1 ASPN BCO2 CDC50B CEP120 CEP43 CEP70 CLGN CRNKL1 CUL5 DBH DENND4A DHRS12 DNAJB4 DPT EEA1 FRRS1 GPR180 GREM2 HBA2 INHBB KLHL15 LRRC40 LYRM7 MAP2K4 MBTD1 MINDY1 MMAA NAPEPLD NECTIN3 NGFR NINL NPW NR2C1 OCLN ORC3 PEX3 PIGP PLGLB2 POLR1E PPP1R3G PSMG1 PTPN21 PUS10 RO60 SCO1 SLC46A1 SMAD6 SOWAHB STRN TBCEL TBX15 TGDS TGFBR3 TIMM21 TM6SF2 TMTC3 UBE4A UBXN7 UGT2A3 UTP14C WDR43 ZDHHC17 ZFPM1

Column: 13402_2024_1033_MOESM1_ESM.pdf-38-ENSG00000168813
Genes (66): ABHD5 ADAMTSL3 ARV1 CEP63 CILK1 CLEC4G CYGB DAAM1 DEPTOR DHX29 DNAJC12 DNMBP ENPP4 FAS GAS2 GCFC2 GNAO1 GRAMD2B GYG2 HGF HSD17B7 HYCC1 INMT JMY KLHL20 LRRC75B MARVELD2 MIGA1 MSH3 NARS2 NFAT5 NHLRC2 NPC1L1 OXER1 PAXBP1 PDGFRA PHC3 PHLDB3 PIK3CA PLIN1 PNPLA3 PNPLA7 PTPRG RAB26 RAC3 RIPK4 RMDN2 RNF43 RSF1 SCAMP1 SCRN3 SHH SIRT1 SLC25A17 SLC2A13 TEF THOC1 TMCO6 TMEM135 TMEM170B UBR1 WDR75 ZBTB11 ZBTB37 ZFP1 ZNF680

Column: 13402_2024_1033_MOESM1_ESM.pdf-38-ZNF507
Genes (67): ABHD5 ADAMTSL3 ARV1 CEP63 CILK1 CLEC4G CYGB DAAM1 DEPTOR DHX29 DNAJC12 DNMBP ENPP4 FAS GAS2 GCFC2 GNAO1 GRAMD2B GYG2 HGF HSD17B7 HYCC1 INMT JMY KLHL20 LRRC75B MARVELD2 MIGA1 MSH3 NARS2 NFAT5 NHLRC2 NPC1L1 OXER1 PAXBP1 PDGFRA PHC3 PHLDB3 PIK3CA PLIN1 PNPLA3 PNPLA7 PTPRG RAB26 RAC3 RIPK4 RMDN2 RNF43 RPS17 RSF1 SCAMP1 SCRN3 SHH SIRT1 SLC25A17 SLC2A13 TEF THOC1 TMCO6 TMEM135 TMEM170B UBR1 WDR75 ZBTB11 ZBTB37 ZFP1 ZNF680

Column: 13402_2024_1033_MOESM1_ESM.pdf-39-ENSG00000157796; 13402_2024_1033_MOESM1_ESM.pdf-39-WDR19
Genes (64): ABCB7 ABHD18 ADGRV1 ALKBH2 AMN BAG2 BAZ2B CA5A CBLC CMTR2 COPZ2 DCUN1D3 DIPK1A DOCK7 F8 FAM76B FCN2 FHL1 FNIP1 FRAT1 INTS6 KIF16B KLHL8 L3MBTL4 LEO1 LRRC2 MBIP MRPL1 MRPL46 MTSS2 NCALD NOTUM ORC4 PDIK1L PEX11G PIK3C2G PRLR PTGR2 PTH1R PZP RAB33B RANBP6 RASD1 RBMXL1 REV1 SLC16A10 SLC45A3 SLC5A9 SMARCAD1 STK38L SUGCT SYNJ2BP TACC2 TBC1D8B TEX30 TMEM256 TOPBP1 TOPORS TTC14 UBXN8 VPS50 ZBTB41 ZNF12 ZNF33B

Column: 13402_2024_1033_MOESM1_ESM.pdf-40-ENSG00000136143; 13402_2024_1033_MOESM1_ESM.pdf-40-SUCLA2
Genes (68): AQP11 ARVCF BBS10 BDP1 BIVM C1orf53 CASD1 CEBPZ CFAP68 CLK4 CLTRN CRB3 DNAJC2 ENTPD8 EPC2 ESF1 FAN1 FBXO11 FXN GAB1 GALK2 GCNT2 HDIP1 HMGN5 IL11RA IL33 ITGA7 KANSL1L LARGE1 LZTS3 MAPRE3 METTL15 MIER3 MRPS18C MTAP NAA15 NEURL1B NIPAL1 NSUN6 PAQR9 PCOLCE2 PGGT1B POLR3B PPM1H RAD17 RECQL RGMB RLIG1 SEC14L4 SHF SLC6A13 SMC4 SNED1 SSTR1 ST3GAL3 STEAP4 SYT17 TMEM25 TMEM260 TRMT11 TUBB2A UBXN10 WNK3 ZBED3 ZDHHC20 ZEB1 ZNF518A ZNG1B

Column: 13402_2024_1033_MOESM1_ESM.pdf-41-ENSG00000103154; 13402_2024_1033_MOESM1_ESM.pdf-41-NECAB2
Genes (64): AOC3 CA14 CDH23 CENPV CFP CLRN3 COG6 COL26A1 CPNE8 CTNNAL1 CWC22 CYP26A1 DMRTA1 DSG1 ERI2 GPER1 GPHRA HLX KIN KRR1 L2HGDH LCOR LZTFL1 MFSD8 MICAL3 MLIP MLPH MOSMO NEBL NPR2 OMA1 PDE11A PTER PTPN4 PUS3 QSER1 RALGAPA1 RDH5 RIPOR3 RRP15 SHANK2 SIMC1 SLC15A1 SLC17A3 SLC7A9 SNORC SNRNP48 SOX5 SSC4D STAG1 TAF9B TIGD2 TIMM8A TMEM139 TMEM143 TRIM2 TRUB1 TXLNG TYW3 USP18 WDR44 ZFC3H1 ZFHX4 ZNF181

Column: 13402_2024_1033_MOESM1_ESM.pdf-42-ENSG00000174405
Genes (59): ACOT4 ADAMTSL2 AMY2B ANKMY2 ANKRD50 ARHGAP10 ARHGAP32 ARHGEF28 ATAD2B C9orf72 CABLES1 CHST7 CYP4F22 DNMT3L FAM114A2 FASTKD1 FOXRED2 FPGT FRA10AC1 GSTA4 HSPA4L IDO2 INVS KIAA1958 KLHL28 LONRF1 MAGI3 MCAT MICU3 MIX23 MTERF1 MYNN NLGN4X NR3C2 NSRP1 NUBPL PALS2 PIR PXMP2 RASA1 REV3L RLF RTTN SH3YL1 STBD1 SULT1E1 TMEM161B TMEM177 TMTC4 TNFRSF10D TSHZ2 TTC39B USP13 USPL1 WBP4 ZBTB21 ZNF197 ZNF91 ZNRF3

Column: 13402_2024_1033_MOESM1_ESM.pdf-42-LIG4
Genes (62): ACOT4 ADAMTSL2 AMY2B ANKMY2 ANKRD50 ARHGAP10 ARHGAP32 ARHGEF28 ATAD2B C9orf72 CABLES1 CHST7 CYP4F22 DHRS11 DNMT3L DUSP14 FAM114A2 FAM47E-STBD1 FASTKD1 FOXRED2 FPGT FRA10AC1 GSTA4 HSPA4L IDO2 INVS KIAA1958 KLHL23 KLHL28 LONRF1 MAGI3 MCAT MICU3 MIX23 MTERF1 MYNN NBPF20 NLGN4X NR3C2 NSRP1 NUBPL PIR PXMP2 RASA1 REV3L RLF RTTN SH3YL1 SULT1E1 TMEM161B TMEM177 TMTC4 TNFRSF10D TSHZ2 TTC39B USP13 USPL1 WBP4 ZBTB21 ZNF197 ZNF91 ZNRF3

Column: 13402_2024_1033_MOESM1_ESM.pdf-43-ENSG00000000457
Genes (62): ABCA9 AMACR ANGPTL1 ANGPTL6 AQP7 ARID3C BRD10 C1orf210 C21orf91 CCDC126 CES4A CETP CNTLN COLEC10 COQ3 CYB5D1 CYP3A43 DCLRE1A DENND2C ECE2 EXTL2 FAM229B GGACT GRIA3 HHIP HNF4G IFNLR1 ITIH4 JADE3 KCNN2 LDB2 LRRC3 NCMAP NKIRAS1 NOCT NUDT8 POLR1F PPP4R4 PXMP4 RIOK2 SCAPER SCN9A SEMA6C SFRP5 SMAD1 SOX6 SPAG16 SYTL4 TLN2 TMEM150C TRIQK TRMT5 TTBK1 UGT1A6 UPP2 USP53 ZBTB16 ZMAT1 ZNF37A ZNF385B ZNF654 ZNF704

Column: 13402_2024_1033_MOESM1_ESM.pdf-43-SCYL3
Genes (63): ABCA9 AMACR ANGPTL1 ANGPTL6 AQP7 ARID3C BRD10 C1orf210 C21orf91 CCDC126 CES4A CETP CNTLN COLEC10 COQ3 CYB5D1 CYP3A43 DCLRE1A DENND2C ECE2 EXTL2 FAM229B GGACT GRIA3 HHIP HNF4G IFNLR1 ITIH4 JADE3 KCNN2 LDB2 LRRC3 NCMAP NKIRAS1 NOCT NUDT8 PALM2AKAP2 POLR1F PPP4R4 PXMP4 RIOK2 SCAPER SCN9A SEMA6C SFRP5 SMAD1 SOX6 SPAG16 SYTL4 TLN2 TMEM150C TRIQK TRMT5 TTBK1 UGT1A6 UPP2 USP53 ZBTB16 ZMAT1 ZNF37A ZNF385B ZNF654 ZNF704

Column: 13402_2024_1033_MOESM1_ESM.pdf-44-ENSG00000211454; 13402_2024_1033_MOESM1_ESM.pdf-44-AKR7L
Genes (58): ACSM1 ACVR2A AGBL2 CDADC1 CENPC CRYM DIXDC1 DOP1A DTX1 EIF3CL FAT4 GAREM1 GLT1D1 HCFC2 IFTAP IGIP IL22RA1 ING3 KATNAL1 KLHL27 KYAT1 LGALSL LGI4 LRRC31 MARVELD3 MEIS2 MPPED1 MTERF2 MTURN NAT1 NPHP3 PAQR3 PDE2A PEX7 PPM1L PRSS8 RBAK RPH3AL SH3RF2 STAB2 TESK2 TET2 THAP6 TMEM86B TNXB TRIM23 TRO TSPAN7 UGGT2 VSTM4 VWCE YOD1 ZFYVE9 ZNF254 ZNF268 ZNF429 ZNF563 ZNF684

Column: 13402_2024_1033_MOESM1_ESM.pdf-45-ENSG00000259479
Genes (61): AASDH ADGRG7 ALDH1A2 AMER1 ANK3 ARHGAP42 ASB9 B3GAT1 BAIAP3 BCL2L10 CCDC152 CHAD CLEC4M CSPP1 EFHD1 EPM2A ETFBKMT FAM184A FGF21 GPAT3 GPRASP2 GRHL1 HEPACAM IGSF9 IL27 KBTBD11 LAMC3 LILRB5 LRAT MRGPRF MRTFB NBEAL1 NUP35 OSBPL6 OVGP1 PLGLB2 POLK PRKAA2 PRRG1 RINT1 RNPC3 RUNDC3B SAMD5 SATB2 SCNN1D SLC25A27 SLC35G1 SMIM24 SNX25 STEAP1 TBCK TMEM116 TOGARAM1 TRMT10A TTC21B TTLL7 TXNDC16 UGT2B11 ZNF160 ZNF721 ZNG1E

Column: 13402_2024_1033_MOESM1_ESM.pdf-45-CTD-2008A1_2
Genes (61): AASDH ADGRG7 ALDH1A2 AMER1 ANK3 ARHGAP42 ASB9 B3GAT1 BAIAP3 BCL2L10 CCDC152 CHAD CLEC4M CSPP1 DHFR EFHD1 EPM2A ETFBKMT FAM184A FGF21 GPRASP2 GRHL1 HEPACAM IGSF9 IL27 KBTBD11 LAMC3 LILRB5 LRAT MRGPRF MRTFB NBEAL1 NUP35 OSBPL6 OVGP1 PLGLB2 POLK PRKAA2 PRRG1 RINT1 RNPC3 RUNDC3B SAMD5 SATB2 SCNN1D SLC25A27 SLC35G1 SMIM24 SNX25 STEAP1 TBCK TMEM116 TOGARAM1 TRMT10A TTC21B TTLL7 TXNDC16 UGT2B11 ZNF160 ZNF721 ZNG1E

Column: 13402_2024_1033_MOESM1_ESM.pdf-46-ENSG00000165841
Genes (61): AAMDC ABI3BP AHI1 ANKRD24 ASPA ATPSCKMT BEND7 COL4A4 CYP4X1 DAAM2 DDR2 DISP1 DTWD2 DUS4L DYNC2LI1 EMID1 ERCC4 ERCC6L2 EXPH5 FAM50B FKBP7 FREM2 GLUD2 H2BC4 HMCN2 IP6K3 KHDRBS3 LRCOL1 LYVE1 MBLAC2 MID1 MROH2A MTHFD2L MTMR9 MUC6 NHLRC1 NRTN ONECUT1 PCGF6 PDE7B PITPNB PLGLB1 PLPPR1 PMEL RTL5 SATL1 SCAI SERINC5 SETBP1 SFRP1 SHD SHROOM2 SKIDA1 SLC25A34 STEAP2 TCF7L1 TDRP TENM2 XK ZC3H12C ZCWPW1

Column: 13402_2024_1033_MOESM1_ESM.pdf-46-CYP2C19
Genes (61): AAMDC ABI3BP AHI1 ANKRD24 ASPA ATPSCKMT BEND7 COL4A4 CYP4X1 DAAM2 DDR2 DISP1 DTWD2 DUS4L DYNC2LI1 EMID1 ERCC4 ERCC6L2 EXPH5 FAM50B FKBP7 FREM2 GDF2 GLUD2 HMCN2 IP6K3 KHDRBS3 LRCOL1 LYVE1 MBLAC2 MID1 MROH2A MTHFD2L MTMR9 MUC6 NHLRC1 NRTN ONECUT1 PCGF6 PDE7B PITPNB PLGLB1 PLPPR1 PMEL RTL5 SATL1 SCAI SERINC5 SETBP1 SFRP1 SHD SHROOM2 SKIDA1 SLC25A34 STEAP2 TCF7L1 TDRP TENM2 XK ZC3H12C ZCWPW1

Column: 13402_2024_1033_MOESM1_ESM.pdf-47-ENSG00000137968; 13402_2024_1033_MOESM1_ESM.pdf-47-SLC44A5
Genes (58): ACTR3C ACVR2B ADCY5 ANKRD29 ANKRD37 ARHGAP24 CFAP44 CLEC1B CLTCL1 CNTNAP2 CYP7B1 DIRAS3 DORIP1 ENPP7 ERCC6 FIGN FXYD1 GARNL3 GPR162 GSTO2 KCNJ3 KRTCAP3 LCN12 LONRF3 MAML3 METAP1D NEK1 NTN1 NYNRIN PIBF1 PYROXD1 RAB11FIP2 RAPH1 SCG5 SEC61A2 SETD9 SHE SLC16A4 SLC25A36 SLC30A4 SOWAHA SRFBP1 SUSD4 SYPL2 TEK TGFBR3L TMLHE TMOD1 TSLP TXNRD3 UNC93A USP46 VSIG2 ZIC1 ZNF253 ZNF41 ZNF616 ZNF697

Column: 13402_2024_1033_MOESM1_ESM.pdf-48-ENSG00000101204
Genes (47): ACKR2 ANKRD26 ARSK BTBD19 CDHR3 CFAP126 DNAH6 ENHO FAM151A FEZ1 GASK1A GKAP1 HEY2 IFT74 LNP1 LNX1 MPP7 MYCT1 NEK3 NUDT6 NUDT7 PDF PGAP1 PRIMPOL PYROXD2 RBM41 REL SCARA3 SCGN SCN8A SHPK SLC10A7 SLC13A3 SLC16A11 SLC3A1 THPO TRIM10 UGT1A1 USP45 WASF3 WDR35 ZMYND12 ZNF180 ZNF503 ZNF510 ZNF566 ZSCAN31

Column: 13402_2024_1033_MOESM1_ESM.pdf-48-CHRNA4
Genes (48): ACKR2 ANKRD26 ARSK BTBD19 CDHR3 CFAP126 DNAH6 ENHO FAM151A FEZ1 GASK1A GKAP1 HEY2 IFT74 LNP1 LNX1 MAGIX MPP7 MYCT1 NEK3 NUDT6 NUDT7 PDF PGAP1 PRIMPOL PYROXD2 RBM41 REL SCARA3 SCGN SCN8A SHPK SLC10A7 SLC13A3 SLC16A11 SLC3A1 THPO TRIM10 UGT1A8 USP45 WASF3 WDR35 ZMYND12 ZNF180 ZNF503 ZNF510 ZNF566 ZSCAN31

Column: 13402_2024_1033_MOESM1_ESM.pdf-49-ENSG00000005108
Genes (59): ACOT1 ACSL6 ACVR1C AKAP6 ANO5 APOC2 ASAH2B ASCL1 ATAD3C C1orf226 CAMK2B CCDC150 CEACAM19 CEP290 CEP295 CHST4 CNTN3 DDTL DPF3 DSEL EMCN EML5 FAM110B FAM185A FASTKD3 FBXO48 GPRASP3 GREB1 GREB1L KIAA1586 KLHL3 KPNA5 NOMO3 PDGFD PGM5 PITPNM3 PRMT9 PRPF18 RBMS3 RND2 SELE SEMA6D SHPRH SLC6A16 SMN2 SPATA18 SPATA7 SRPX SYDE2 TPRG1 TRHDE USP2 ZDBF2 ZMYM1 ZNF10 ZNF441 ZNF470 ZNF493 ZNF662

Column: 13402_2024_1033_MOESM1_ESM.pdf-49-THSD7A
Genes (60): ACOT1 ACSL6 ACVR1C AKAP6 ANO5 APOC2 ASAH2B ASCL1 ATAD3C C1orf226 CAMK2B CCDC150 CEACAM19 CEP290 CEP295 CHST4 CNTN3 DDTL DPF3 DSEL EMCN EML5 FAM110B FAM185A FASTKD3 FBXO48 GPRASP3 GREB1 GREB1L KIAA1586 KLHL3 KPNA5 NOMO3 PDGFD PGM5 PITPNM3 PRMT9 PRPF18 RBMS3 RND2 SELE SEMA6D SHPRH SLC6A16 SMN2 SPATA18 SPATA7 SRCIN1 SRPX SYDE2 TPRG1 TRHDE USP2 ZDBF2 ZMYM1 ZNF10 ZNF441 ZNF470 ZNF493 ZNF662

Column: 13402_2024_1033_MOESM1_ESM.pdf-50-ENSG00000234502
Genes (46): ABCA10 ACY1 ADAMTS17 AFG1L AMOT APOOL AVPR1A CDNF CECR2 CHAC1 CPLANE1 DAB1 FOXP2 FTCDNL1 FUT6 GDF7 GPRASP1 IFT70A KANK4 KAZN KCNT2 KDF1 LMLN MAP2 MT1A NAALADL2 NPR1 NRAP PANX2 PDE5A PDXP PTGS2 RANBP3L RNF180 SLC2A12 SLC6A11 SLCO1A2 SMIM1 SP5 SRSF10 SWT1 SYT9 TMPRSS9 TPPP2 ZNF30 ZNF790

Column: 13402_2024_1033_MOESM1_ESM.pdf-50-FYTTD1P1
Genes (48): ABCA10 ACY1 ADAMTS17 AFG1L AMOT APOOL ARHGAP42 AVPR1A CDNF CECR2 CHAC1 CPLANE1 DAB1 FOXP2 FTCDNL1 FUT6 GDF7 GPRASP1 IFT70A KANK4 KAZN KCNT2 KDF1 LMLN MAP2 MRC1 MT1A NAALADL2 NPR1 NRAP PANX2 PDE5A PDXP PTGS2 RANBP3L RNF180 SLC2A12 SLC6A11 SLCO1A2 SMIM1 SP5 SRSF10 SWT1 SYT9 TMPRSS9 TPPP2 ZNF30 ZNF790

Column: 13402_2024_1033_MOESM1_ESM.pdf-51-ENSG00000170214
Genes (48): ABCC11 ADCY10 AFF3 AFP ALPK2 CCBE1 CEP162 CFTR CMYA5 CYP17A1 CYP51A1 DYNLT5 ENPP3 FADS6 FAM107A FAM169A FAM180A FAM227B GIN1 GPM6A GUCY1A2 IQCN KLHDC1 LGSN LTK MIPOL1 MMRN1 MUC3A MYO16 NRL PUS7L PWWP3B ROPN1B RSPO3 SEMA3D SLC23A3 STIMATE SUCNR1 TBXA2R TMC4 TREH TTC6 USP43 WDR31 ZDHHC11 ZNF420 ZNF546 ZNF614

Column: 13402_2024_1033_MOESM1_ESM.pdf-51-ADRA1B
Genes (50): ABCC11 ADCY10 AFF3 AFP ALPK2 CCBE1 CEP162 CFTR CMYA5 CYP17A1 CYP51A1 DYNLT5 ENPP3 FADS6 FAM107A FAM169A FAM180A FAM227B GIN1 GPM6A GUCY1A2 HNRNPU IQCN KLHDC1 LGSN LTK MIPOL1 MMRN1 MUC3A MYO16 NRL PUS7L PWWP3B ROPN1B RSPO3 SEMA3D SLC23A3 STIMATE SUCNR1 TBXA2R TMC4 TREH TTC6 USP43 WDR31 ZDHHC11 ZNF420 ZNF546 ZNF614 ZNG1F

Column: 13402_2024_1033_MOESM1_ESM.pdf-52-ENSG00000122483
Genes (49): ACE2 ADAMTS5 ARPP21 BMPER C3orf85 CAPS2 CCT6B CFAP57 CLEC3B CRIP3 CRYBG3 CYP11A1 DIPK1B FILIP1 FLRT2 GDNF GNA14 GPHRB HSD11B2 ITGAD JAKMIP2 KCNJ4 LBX2 MTX3 NAP1L5 NCKAP5 NPR3 NR6A1 PEG3 PLA2G5 PPP1R1C PSTK RHBG RTN4R RWDD3 SCNN1A SH3BGR SLC10A5 SLC16A12 SORCS2 SPATA6 THAP9 TMEM169 UGT2B17 VPS37D VXN ZNF322 ZNF449 ZNF823

Column: 13402_2024_1033_MOESM1_ESM.pdf-52-CCDC18
Genes (51): ACE2 ADAMTS5 ADRA2B AKR1C8 ARPP21 BMPER CAPS2 CCT6B CFAP57 CLEC3B CRIP3 CRYBG3 CYP11A1 DIPK1B FILIP1 FLRT2 GDNF GNA14 GPHRB HSD11B2 IQCJ-SCHIP1 ITGAD JAKMIP2 KCNJ4 LBX2 MTX3 NAP1L5 NCKAP5 NPR3 NR6A1 PEG3 PLA2G5 PPP1R1C PSTK RHBG RTN4R RWDD3 SCNN1A SH3BGR SLC10A5 SLC16A12 SORCS2 SPATA6 THAP9 TMEM169 UGT2B17 VPS37D VXN ZNF322 ZNF449 ZNF823

Column: 13402_2024_1033_MOESM1_ESM.pdf-53-ENSG00000248050
Genes (38): ABHD1 BLK CADM2 CCDC121 CDH19 CFAP69 CLDN16 CSRNP3 CXXC4 DLEC1 FABP4 FAM47E FITM1 GMNC IGSF23 KISS1 KLHL13 LHX2 MIA2 NRG4 NTF3 PDZD4 PLCXD2 PLCXD3 PREX2 SASS6 SCAND3 SLC16A7 SMAD9 STPG3 STX1B USP37 WNT11 ZBED6 ZNF569 ZNF596 ZNF615 ZNF782

Column: 13402_2024_1033_MOESM1_ESM.pdf-53-RP11-422N16_3
Genes (39): ABHD1 BLK CADM2 CCDC121 CDH19 CFAP69 CLDN16 CSRNP3 CXXC4 DLEC1 FABP4 FAM47E FITM1 GMNC IGSF23 KISS1 KLHL13 LHX2 MIA2 NBPF11 NRG4 NTF3 PDZD4 PLCXD2 PLCXD3 PREX2 SASS6 SCAND3 SLC16A7 SMAD9 STPG3 STX1B USP37 WNT11 ZBED6 ZNF569 ZNF596 ZNF615 ZNF782

Column: 13402_2024_1033_MOESM1_ESM.pdf-54-ENSG00000186648
Genes (39): ASAH2 ASB4 BMP5 C12orf60 CACNB2 CES5A CLDN23 CNTFR DLG2 ESRRG FAM161A GRIN2B GSTT2 IHH IL20RB KRT222 MEP1B NAALAD2 NCAM1 PCP4L1 PDE9A PRKG1 PRR18 RADX RIC3 SEC16B SERTM2 SIRT4 SLC14A1 SLC2A4 SLC38A11 SLC5A1 SLC6A19 SPDYC SPX ST6GAL2 STOX2 SYTL5 WSCD1

Column: 13402_2024_1033_MOESM1_ESM.pdf-54-LRRC16B
Genes (41): ASAH2 ASB4 BMP5 C12orf60 CACNB2 CES5A CLDN23 CNTFR DLG2 ESRRG FAM161A GRIN2B GSTT2 IHH IL20RB KRT222 MEP1B NAALAD2 NCAM1 PCP4L1 PDE9A PRKG1 PRR18 RADX RASL10B RIC3 SEC16B SERTM2 SIRT4 SLC14A1 SLC2A4 SLC38A11 SLC5A1 SLC6A19 SPDYC SPON1 SPX ST6GAL2 STOX2 SYTL5 WSCD1

Column: 13402_2024_1033_MOESM1_ESM.pdf-55-RP11-959F10_6
Genes (37): ALG10B ANKAR ARK2C BSN BTBD8 C14orf180 CCDC38 CCDC39 CCL14 CCL15 CFAP251 CHRNE CR2 CRPPA CTNNA3 DYNC2H1 EPHB1 GPR146 HSD17B3 HSPB9 LONRF2 MUC20 MYO15A NRG1 NTRK2 PLEKHH2 PTGDR2 SACK1F SCARA5 SCML2 SLCO4C1 SNCAIP SYT15 TCP10L TPPP ZNF484 ZNF585A

Column: 13402_2024_1033_MOESM1_ESM.pdf-68-gene_id
Genes (67): AAMDC ABCB11 ACAA1 ACAT1 ALAS1 APLP2 APOA4 APOA5 APOB APOC3 ARHGEF10L B3GAT1 C8B CD5L CDHR5 CFH CFHR2 CHRD CNTN3 COBLL1 CP CPS1 DGAT2 DLEC1 EHHADH EXPH5 FETUB FMO3 FMO4 FOLH1 FOXRED1 GCKR GUCA2B HPX IGSF9 ITIH1 ITIH4 MAPRE3 MARCO MASP2 OVGP1 PALMD PDIA5 PER3 PGM1 PHGDH RAPGEF4 RETSAT SC5D SLC1A2 SLC67A1 SPP2 ST3GAL6 ST6GAL1 STRADB SYT7 TBX15 TECTA TF TFPI THPO TOLLIP UPP2 USP2 WNT11 XYLB ZBTB16

Column: 13402_2024_1033_MOESM1_ESM.pdf-68-gene_name
Genes (61): AAMDC ABCB11 ACAA1 ACAT1 ALAS1 APLP2 APOA4 APOA5 APOB ARHGEF10L B3GAT1 C8B CD5L CDHR5 CFH CFHR2 CHRD CNTN3 COBLL1 CP CPS1 DGAT2 DLEC1 EXPH5 FETUB FMO3 FMO4 FOXRED1 GCKR HPX IGSF9 ITIH1 ITIH4 MAPRE3 MARCO MASP2 OVGP1 PALMD PER3 PGM1 PHGDH RAPGEF4 RETSAT SC5D SLC1A2 SLC67A1 SPP2 ST3GAL6 STRADB SYT7 TBX15 TECTA TF TFPI THPO TOLLIP UPP2 USP2 WNT11 XYLB ZBTB16

Column: 13402_2024_1033_MOESM1_ESM.pdf-69-ENSG00000115042
Genes (56): ABCD3 ACADL ACVR1C ANGPTL1 APOA1 C4BPA C4BPB CA14 CAT CFHR3 COLEC11 CRY2 CRYZ CTH DEPDC7 DHCR24 DNAH6 DNAJC16 ECHDC2 ECRG4 EHBP1 EPAS1 ERRFI1 EVA1A FAAH G0S2 GRB14 HAO2 HMGCL HSD11B1 IGFBP2 KMO LEPR MAN1C1 MLPH MTARC2 MYCL PCYOX1 PECR PRDX6 PRG4 PROC RMDN2 RND3 SCP2 SDHB SEC16B SERPINC1 SLC19A2 SLC35A3 SLC35D1 SLC5A9 STEAP3 TREH UAP1 ZNF684

Column: 13402_2024_1033_MOESM1_ESM.pdf-69-FAHD2A
Genes (55): ABCD3 ACADL ACVR1C ANGPTL1 APOA1 C4BPA C4BPB CA14 CAT CFHR3 COLEC11 CRY2 CRYZ CTH DEPDC7 DHCR24 DNAH6 DNAJC16 ECHDC2 EHBP1 EPAS1 ERRFI1 EVA1A FAAH G0S2 GRB14 HAO2 HMGCL HSD11B1 IGFBP2 KMO LEPR MAN1C1 MLPH MTARC2 MYCL PCYOX1 PECR PRDX6 PRG4 PROC RMDN2 RND3 SCP2 SDHB SEC16B SERPINC1 SLC19A2 SLC35A3 SLC35D1 SLC5A9 STEAP3 TREH UAP1 ZNF684

Column: 13402_2024_1033_MOESM1_ESM.pdf-70-ENSG00000124003
Genes (73): ABCG5 ABCG8 ABHD1 ACY3 ADCY10 AGT ANGPTL3 AOX1 APCS ATP13A4 BBOX1 CFHR4 CFHR5 CHI3L1 CYP27A1 CYP2J2 DBT DPT ECM1 EPHX1 ETNK2 F13B FCN3 FDX1 FMO5 GDF7 GIPC2 HACL1 HADHB HCN3 HLX HMGCS2 HSD17B7 IDH1 IL1RN KHK LYVE1 MACROD1 MASP1 MCEE MYO1B NAT8 NR0B2 NR1I3 PAIP2B PDE11A PKLR PLA2G5 PLGLB2 PPP2R1B PRADC1 PRKAB2 PRRG4 RAB17 REN RHBG RHOB RORC RXRG SCN7A SELENBP1 SEMA6C SFXN5 SIRT3 SLC19A3 SLC37A4 SLC3A1 SLCO2B1 SORL1 SYPL2 THNSL2 TMEM53 TTLL7

Column: 13402_2024_1033_MOESM1_ESM.pdf-70-MOGAT1
Genes (69): ABCG5 ABCG8 ABHD1 ACY3 ADCY10 AGT ANGPTL3 AOX1 APCS ATP13A4 BBOX1 CFHR4 CFHR5 CHI3L1 CYP27A1 CYP2J2 DBT DPT ECM1 EPHX1 ETNK2 F13B FCN3 FDX1 FMO5 GDF7 GIPC2 HACL1 HADHB HCN3 HLX HMGCS2 HSD17B7 IL1RN KHK LYVE1 MACROD1 MCEE MYO1B NAT8 NR0B2 NR1I3 PAIP2B PDE11A PKLR PLA2G5 PLGLB2 PPP2R1B PRADC1 PRKAB2 PRRG4 RAB17 RHBG RHOB RXRG SCN7A SELENBP1 SEMA6C SFXN5 SIRT3 SLC19A3 SLC37A4 SLC3A1 SLCO2B1 SORL1 SYPL2 THNSL2 TMEM53 TTLL7

Column: 13402_2024_1033_MOESM1_ESM.pdf-71-ENSG00000145192
Genes (59): ACMSD AK4 AKR7A3 ALDH4A1 ALLC ALPL APOA2 ATP2B2 BDH1 C8A CAPN5 CDA CLEC4F CPT2 CYP4A22 DDAH1 DHRS3 DIPK1A DISP1 DLG2 DYNLT5 EI24 FNDC5 FRRS1 GAS2 GLYAT IGSF10 IL6R ITIH3 KALRN LIN7C MIA3 MIX23 PDE3B PID1 PLPP3 PPP1R1C PTH1R PTS RGPD3 RMND5A SCNN1D SERPING1 SESN3 SLC22A9 SLC25A34 SLC43A1 SLC6A1 THRB THRSP TKFC TLCD4 TM7SF2 TMEM25 TMEM82 TPRG1L UBXN10 UROC1 XDH

Column: 13402_2024_1033_MOESM1_ESM.pdf-71-AHSG
Genes (58): ACMSD AK4 AKR7A3 ALDH4A1 ALLC ALPL APOA2 ATP2B2 BDH1 C8A CAPN5 CDA CLEC4F CYP4A22 DDAH1 DHRS3 DIPK1A DISP1 DLG2 DYNLT5 EI24 FNDC5 FRRS1 GAS2 GLYAT IGSF10 IL6R ITIH3 KALRN LIN7C MIA3 MIX23 PDE3B PID1 PLPP3 PPP1R1C PTH1R PTS RGPD3 RMND5A SCNN1D SERPING1 SESN3 SLC22A9 SLC25A34 SLC43A1 SLC6A1 THRB THRSP TKFC TLCD4 TM7SF2 TMEM25 TMEM82 TPRG1L UBXN10 UROC1 XDH

Column: 13402_2024_1033_MOESM1_ESM.pdf-72-ENSG00000162595
Genes (67): ABHD6 ABTB2 ACOX2 ACYP2 AGL ATOH8 BSN BTD C1orf115 CLEC3B CMTM8 CTPS1 DCDC1 DNASE1L3 EFNA1 FABP1 FAM107A FCAMR GLYATL1 GLYCTK HAAO HEPACAM HJV IGF2 IL17RC IL17RE KCNJ3 KLF15 LRRC2 MAIP1 MFSD2A MOGAT2 MYRIP NFIA NNMT NUDT8 OXER1 PACSIN3 PCSK9 PEX19 PIGR PLXNB1 PPFIBP2 PPP4R2 PUS10 RAD54L2 RBKS RIC3 RNF123 RTP3 S1PR1 SCN11A SHE SIK2 SLC2A2 SLC30A1 SLC51A SMPD1 SNED1 SYT9 TDRD10 TMEM135 TMEM37 UGP2 VSNL1 VWCE ZDHHC19

Column: 13402_2024_1033_MOESM1_ESM.pdf-72-DIRAS3
Genes (65): ABHD6 ABTB2 ACOX2 ACYP2 AGL ATOH8 BSN BTD C1orf115 CLEC3B CMTM8 CTPS1 DCDC1 DNASE1L3 EFNA1 FABP1 FAM107A FCAMR GLYCTK HAAO HEPACAM HJV IGF2 IL17RC IL17RE KCNJ3 KLF15 LRRC2 MAIP1 MFSD2A MOGAT2 MYRIP NFIA NNMT NUDT8 OXER1 PACSIN3 PCSK9 PEX19 PIGR PLXNB1 PPFIBP2 PPP4R2 PUS10 RAD54L2 RBKS RIC3 RNF123 RTP3 S1PR1 SCN11A SHE SIK2 SLC2A2 SLC30A1 SLC51A SMPD1 SYT9 TDRD10 TMEM135 TMEM37 UGP2 VSNL1 VWCE ZDHHC19

Column: 13402_2024_1033_MOESM1_ESM.pdf-73-ENSG00000173599
Genes (65): ADI1 AGBL4 AQP11 BCO2 BKGD BOK C2orf72 CADM2 CCS CHST13 CPN2 CTSF CYP4A11 CYP4X1 CYP8B1 D2HGDH DDI2 DPP4 DPYD ESPN ESRRG F2 F5 FYB2 GOLT1A GPR88 GRAMD1C GREB1 GREM2 HIBCH HIGD1A IFNLR1 IL1RAP ITLN1 LBX2 MACO1 MME MROH2A MROH7 MTARC1 NCKAP5 NCMAP NEU4 NKIRAS1 NUDT16 OAF PDE2A PDZK1 PLGLB1 PROS1 PTGDR2 RGPD1 RGPD2 SATB1 SDHD SLC22A10 SLC22A25 SLC25A20 SLC30A10 SPTBN2 TCEA3 TMEM52 TPRG1 TSKU ZNF662

Column: 13402_2024_1033_MOESM1_ESM.pdf-73-PC
Genes (62): ADI1 AGBL4 AQP11 BCO2 BKGD BOK C2orf72 CADM2 CCS CHST13 CPN2 CTSF CYP4A11 CYP4X1 CYP8B1 D2HGDH DDI2 DPP4 DPYD ESPN ESRRG F2 F5 FYB2 GRAMD1C GREB1 GREM2 HIBCH HIGD1A IFNLR1 IL1RAP ITLN1 LBX2 MACO1 MME MROH2A MROH7 MTARC1 NBPF20 NCKAP5 NCMAP NEU4 NUDT16 OAF PDE2A PDZK1 PLGLB1 PROS1 PTGDR2 RGPD2 SATB1 SDHD SLC22A10 SLC22A25 SLC25A20 SLC30A10 SPTBN2 TCEA3 TMEM52 TPRG1 TSKU ZNF662

Column: 13402_2024_1033_MOESM1_ESM.pdf-76-gene_id; 13402_2024_1033_MOESM1_ESM.pdf-76-gene_name
Genes (8): CDK1 CENPU CLGN COL4A2 GPR158 MCM10 NEIL3 RTKN2

Column: 13402_2024_1033_MOESM1_ESM.pdf-79-gene_id; 13402_2024_1033_MOESM1_ESM.pdf-79-gene_name
Genes (16): ABAT ANGPTL3 APMAP C8A C8B CES1 CES5A CYP2J2 F10 F13B F7 FYB2 NAT1 NAT2 NFIA SLC6A2

Column: 13402_2024_1033_MOESM1_ESM.pdf-84-Gene
Genes (5): ACVR1 GAPDH HOPX MAPK12 S100A3
